Gene lists read by software from the paper's tables and supplementary files (Rummagene). Names were converted to human gene symbols, whatever the organism studied; row order is not kept.

Genes (6): NOS2 ARG2 ASS1 ARG1 NOS3 NOS1
Column: fcell-09-658861.nxml--Target
Caption: al., 2019; Cui et al., 2020; Lin et al., 2020; Scalavino et al., 2020; **Table 1**  miRNAs target to arginine metabolismASS1ARG1ARG2CAT-1ODCeNOSiNOSnNOSNOS2

Paper: PMC8172978
